Gene lists read by software from the paper's tables and supplementary files (Rummagene). Names were converted to human gene symbols, whatever the organism studied; row order is not kept.

Genes (41): ANKRD33B, APC, ARHGEF40, BRAF, CCDC6, CDKN2A, DUX4, ERG, FBXW7, GATA3, GNA11, GNAQ, IDH1, IMMP2L, KCNIP1, KRAS, LYPD8, MANSC4, MRLN, NKX2-1, NPM1, NRAS, OR1D4, PIK3CA, PTEN, RBM4, RGPD3, SEC62, SELENOO, SLC22A31, SMIM1, STMND1, TP53, TRIM49B, TTLL8, TWIST2, UNKL, ZDHHC11B, ZFHX3, ZFPM1, ZNF736
Column: 13073_2017_493_MOESM1_ESM.xlsx-top50Genes-GeneID
Caption: our ranked lists of gene predictors. We found that out of these 50 genes, **1**  Shown are 50 genes selected via stability selection. A list of 50 genes that are most frequently ranked highly by SVM-RFE, their brief descriptions and whether they have been identified as cancer driver genes. (XLSX 24 kb)

Paper: PMC5706302
